Paper: PMC5645041
Gene lists read by software from the paper's tables and supplementary files (Rummagene). Names were converted to human gene symbols, whatever the organism studied; row order is not kept.

Column: v1.xml-Table_2-Genes
Genes (5): CCR5, CCR6, CCR7, CCR9, RNASEL
